Paper: PMC3974668
Gene lists read by software from the paper's tables and supplementary files (Rummagene). Names were converted to human gene symbols, whatever the organism studied; row order is not kept.

Column: pone.0091742.s004.xlsx-human-noINS_ANOVAuncorpt01_filt-Unnamed_32
Caption: differentially expressed between SK-N-SH (neuronally differentiated) infected with MECP2_e1, MECP2_e2 or eGFP lentiviral vectors (**Table S1**)  Uncorrected one way ANOVA (p<0.05) results of gene expression microarray on neuronally differentiated SK-N-SH cells infected with MECP2_e1, MECP2_e2 or eGFP lentiviral vectors. (XLSX)  Click here for additional data file
Genes (790): ABAT, ABHD16B, ABHD17C, ABHD6, ACAP2, ACP1, ACSL3, ACSM1, ACTA2, ACTL8, ADAMTS1, ADAMTS18, ADAMTS5, ADAMTSL1, ADRM1, AFDN, AGMO, AGPS, AHNAK, AIFM2, AK2, AK4, AKAP9, ALDH7A1, ALG8, ALKBH8, ALLC, AMOT, ANGPTL4, ANKEF1, ANKS4B, AP3S2, APEX1, APOD, APOL2, APOOL, AQP7, ARHGAP10, ARHGAP11A, ARHGAP30, ARHGEF39, ARLN, ARMC10, ASB6, ASL, ASPH, ATF7IP, ATG13, ATP11A, ATP11B, ATP2B4, ATP5MG, ATP5MK, ATP6V1F, ATRN, ATXN10, AZI2, B3GNT9, BBX, BCL11A, BCLAF3, BHLHE41, BIRC2, BLCAP, BLMH, BNIP3L, BOC, BPHL, BPNT1, BRWD3, BTBD8, BTN3A2, BUB3, C19orf73, C1QTNF9B, C1R, C20orf144, C22orf39, C6orf52, CABP5, CACYBP, CALML4, CAPG, CAPNS2, CARD19, CASP9, CAVIN2, CCBE1, CCDC184, CCDC51, CCDC97, CCL2, CCL3, CCN1, CCN2, CD109, CD46, CD59, CD70, CD79A, CDAN1, CDC14B, CDC40, CDCA5, CDCA7, CDK6, CDKN2A, CDYL, CEP63, CFAP20, CFAP74, CFHR1, CHAC1, CHD1L, CHD7, CHGB, CHRNA5, CHSY1, CHSY3, CIAO1, CIART, CKAP2L, CKS1B, CLDN23, CLDN3, CLEC2D, CLEC7A, CLINT1, CLMN, CMKLR2, CNOT8, CNTN4, CNTNAP2, COG2, COL1A1, COL23A1, COL3A1, COL5A2, COL5A3, COMMD7, COMMD9, CORO2A, COX17, COX8A, CPA4, CPLX1, CPN2, CPNE6, CRACR2B, CRB2, CRCT1, CREBL2, CRLF3, CRP, CRYM, CSDE1, CSKMT, CTAG1A, CWF19L1, CXCL13, CXCL8, CXXC5, CYB561A3, CYBA, CYCS, CYP2E1, CYP3A7, DAO, DAPL1, DCBLD2, DCLK1, DDI2, DDX6, DEGS1, DENND10, DENND5B, DEPP1, DFFA, DHDH, DHX9, DIAPH3, DIS3, DKK3, DLGAP4, DLK1, DMAC2L, DNAH11, DNAJA1, DNAJC8, DRAM1, DRC11, DTD2, DTX3, DYRK2, ECM2, EEIG2, EFCAB14, EFEMP1, EGLN1, EGR1, EHD2, EIF3F, EMC1, EMID1, EML2, ENDOD1, ENTPD3, ENTPD7, EPB42, EPHA2, EPSTI1, ERICH5, ERLIN2, ESRP1, ETS2, ETV4, EVA1A, EVA1C, EWSR1, EXO1, EXOC3L1, EXOC6, EYA1, F12, FABP3, FADS6, FAHD2A, FAM110C, FAM131A, FAM170A, FAM20A, FAM217B, FAU, FBH1, FERRY3, FGF13, FGFBP1, FGFR2, FLG, FNDC3B, FOXG1, FOXP1, FRRS1, FUT9, G6PC1, GABRB1, GALM, GALNT14, GASK1A, GBA1, GCAT, GCLC, GID8, GINS2, GIPC1, GLIPR1, GLIS3, GNG12, GNL3L, GNPTAB, GOLGA8F, GOLPH3, GOT1, GP5, GPATCH4, GPC2, GPR119, GPR174, GPR176, GPR26, GPR34, GPRC5C, GPX8, GRAP, GRM8, GTF2H5, GTF3A, H1-0, H2AC25, H2AC6, H4C8, HACD4, HADH, HDHD5, HEATR3, HEG1, HEPACAM, HEPH, HGS, HGSNAT, HHATL, HIP1, HJV, HK2, HLA-DQB1, HNRNPDL, HNRNPH1, HOOK3, HOXA2, HPGD, HPSE, HS2ST1, HS3ST1, HS6ST2, HS6ST3, HSP90AB1, HTR1B, IFI27L2, IGF1R, IGFBP6, IL1B, IMP3, IMPA1, ING5, INHBA, INHBB, IP6K2, ITGA2, ITGA3, ITGA7, ITGA8, ITGAL, ITGB5, ITGBL1, ITK, ITLN2, IVL, JADE2, JARID2, JRK, KATNIP, KCNG4, KCNH2, KCNQ2, KDM2B, KIAA0513, KIAA1191, KLB, KLHDC8B, KLHL29, KLHL4, KLHL6, KLK10, KLK6, KLK7, KPNA4, KPNB1, KRT76, KRT80, KRT85, KXD1, LACC1, LAMP2, LAMTOR1, LARS1, LAT2, LAYN, LCE1A, LDLRAD4, LEMD1, LETM1, LIAS, LIF, LIPA, LIPG, LMTK1, LMX1B, LOXL2, LPCAT1, LRAT, LRP11, LRRC38, LRRC55, LRRFIP1, LRTOMT, LSM1, LSM7, LTB4R2, LY9, LYRM4, LYRM9, MAEA, MAGEA10, MAGEE1, MAGT1, MAML1, MAN1C1, MAP1LC3B, MAPKAP1, MAPKAPK3, MAPKBP1, MARCO, MARVELD1, MARVELD3, MB21D2, MCCD1, MCFD2, MCM2, MCTP2, MDM4, MEAK7, MED10, MED25, MED6, MEF2D, MET, MFAP5, MIGA2, MLLT11, MMD, MPP2, MRM1, MROH1, MROH6, MRPL13, MRPL2, MRPL55, MRTFB, MRTO4, MSR1, MT-CO1, MT1A, MT1B, MT1E, MT1G, MT1H, MT1X, MT2A, MTA3, MTIF2, MTMR2, MTUS1, MUC6, MUL1, MXRA5, MYCBP2, MYLK, MYO15A, MYO5A, MYO7B, MYOZ2, MYPN, MZT2B, NAA30, NAB2, NABP1, NAMPT, NAP1L2, NAPG, NASP, NAV1, NCAPG2, NCAPH, NCBP2, NCKAP5, NDOR1, NDUFA7, NECAB1, NECTIN3, NEK9, NEXMIF, NFE2L2, NFIA, NIN, NKAP, NME8, NOG, NOLC1, NPEPPS, NPR3, NR0B1, NR2E3, NR4A3, NRP2, NRXN3, NSF, NT5E, NUCKS1, NUP160, NUP58, NXF3, OAZ1, OLFML2A, OPHN1, OR10A2, OR12D2, ORMDL2, PAFAH2, PAGE5, PALM2AKAP2, PANK2, PAPPA2, PAPSS2, PARD6A, PARVG, PBX1, PCED1B, PCGF5, PCGF6, PCNA, PCOLCE2, PDCD5, PDCD6, PDGFC, PDK1, PDK4, PDLIM4, PDLIM5, PEA15, PET100, PEX11B, PEX5L, PFDN1, PFKFB3, PFN4, PGK2, PHF13, PHGDH, PHKA1, PHLDB1, PIAS2, PIWIL4, PLA1A, PLAAT3, PLAT, PLAU, PLCH2, PLG, PLIN5, PLK2, PLPP4, PNMA8A, PNOC, POF1B, POLD3, POLE2, POLR2F, POLR3F, POMZP3, PON2, POP1, POTEB, POTEC, PPFIA1, PPIC, PPM1A, PPP1R12B, PPP1R26, PPP1R36, PPP1R8, PPP2R1B, PPP2R2A, PPP2R2B, PPP6C, PQBP1, PRKCA, PRKRIP1, PRLR, PRNP, PRR4, PRRX2, PSMB7, PSMC3IP, PSMD8, PSME4, PTPN22, PURB, PUS10, QDPR, QRSL1, QSER1, QTRT2, R3HDM4, RAB3B, RAD51, RADX, RAE1, RAI14, RALBP1, RALGDS, RASA3, RASL10B, RBBP7, RBM33, RBMX, RDH10, REEP3, REEP5, RETREG3, REXO2, RFTN1, RGS2, RIOK2, RNF182, ROM1, RPF1, RPL18, RPL23A, RPL27A, RPL7L1, RPS17, RPS20, RPS3, RPS3A, RPS6KA3, RPSA, RRM1, RWDD2B, SACK1D, SAMD11, SAMD4A, SAMD9, SAMD9L, SAV1, SCG5, SCN4B, SCNN1B, SCP2, SDHAF4, SDSL, SEC23B, SEC63, SECTM1, SELENOW, SEMA4F, SENP3, SERF1A, SERPINE1, SFRP1, SH3PXD2A, SHPK, SIRPG, SIT1, SLBP, SLC17A2, SLC25A20, SLC25A51, SLC29A3, SLC30A5, SLC33A1, SLC43A1, SLC5A3, SLC66A1, SLC7A13, SLCO3A1, SLFN12, SMAP1, SMARCE1, SMCR8, SMIM12, SMIM3, SMNDC1, SNAI1, SNCA, SNRPN, SNX13, SNX21, SOD1, SOHLH1, SORBS2, SP100, SPAG9, SPANXA1, SPANXD, SPOCK2, SPRY1, SRD5A1, SRF, SRRM2, SRXN1, SSC4D, SSMEM1, STARD4, STAU1, STK10, STX10, STX4, STXBP3, SYN1, SYTL3, TAB2, TAF1L, TAF3, TAP1, TBC1D19, TCAF2, TCAIM, TCL1B, TCTN1, TFPT, THBD, THBS1, THOC3, TIAL1, TICRR, TIMCC, TIMMDC1, TIMP3, TIPE2, TLR9, TLX2, TM7SF2, TMBIM6, TMEM107, TMEM144, TMEM163, TMEM167A, TMEM190, TMEM204, TMEM205, TMEM218, TMEM220, TMEM242, TMEM70, TMEM86A, TMEM9, TMEM92, TMX4, TNFRSF10B, TNFRSF11A, TP53BP1, TP53I3, TPM1, TPM3, TRIB1, TRIO, TRMT1L, TRPC4AP, TRPV3, TSKS, TTC17, TTC38, TTYH2, TXLNG, TXNL4B, UBE2D1, UBE2I, UBE2N, UBE4B, UBR7, UFM1, ULK2, UNC13D, UPF3A, UQCC5, UQCR10, USHBP1, USP36, VARS1, VDAC1, VEZF1, VGLL4, VMA21, VSIR, VWA8, VXN, WASF1, WASHC2C, WNT10A, WNT10B, WNT3, WNT3A, WNT6, XPOT, XYLT2, YEATS2, YLPM1, YWHAB, YWHAQ, ZACN, ZBTB10, ZBTB37, ZBTB38, ZC3H6, ZDHHC21, ZFP90, ZFP91, ZFR2, ZMYND19, ZNF273, ZNF275, ZNF398, ZNF414, ZNF532, ZNF626, ZNF644, ZNF652, ZNF678, ZNF738, ZRANB3

Column: pone.0091742.s008.xlsx-Sheet1-Genes_down-regulated_at_least_2-fold_in_SK-N-SH_cells
Caption: according to DAVID functional clustering, these genes are mainly involved in transcriptional control (see **Table S5**)  List of genes showing altered transcription in differentiated SK-N-SH cells under e1 or e2 over-expression (or both), categorized as either down-regulation or up-regulation. Overlap with previous transcriptome studies for MECP2 is also indicated, with genes highlighted in yellow reported as up-regulated or activated, and in green as down-regulated or repressed.(XLSX)  Click here for additional data file
Genes (70): ADAMTS5, ALKBH8, ANKEF1, BCLAF3, CABP5, CCBE1, CEP162, CHGB, CLDN23, COA8, CYP4F2, DHDH, ENHO, ERLIN2, FGF7, GCAT, GCLC, GPATCH4, GPR119, GRM8, GSX1, GUCD1, H2AC6, HGSNAT, HS6ST3, ING1, KCNG4, KLHL26, KRT85, LIAS, LRRN3, LTB4R2, LZIC, MAGEE1, MAP2K6, MMP16, MUC6, MYOD1, MYOZ2, NECTIN3, NEFM, NR0B1, NR4A3, PDK4, PDLIM2, PEX11B, PFN4, PPP2R2B, PSMD8, RHEB, SH3PXD2A, SH3RF1, SIX2, SLC43A1, SLC66A1, SPRY1, SSC4D, SYTL3, TANGO2, TLX2, TMEM86A, WNT10B, WNT6, ZACN, ZDHHC21, ZNF273, ZNF275, ZNF490, ZNF641, ZNF738

Column: pone.0091742.s008.xlsx-Sheet1-Unnamed_1
Genes (439): ABAT, ABCD2, ABRAXAS1, ACP2, ACTA2, AGGF1, AGO1, AKAP9, ALK, ALOX12, ANGPTL4, ANKRD13A, ANKRD33, ANKRD44, APC2, APLN, APOL2, APOOL, AQP6, ASIC1, ASIC4, ASTL, ATCAY, B3GNT6, BCAM, BCL7A, BHLHE41, BLTP1, BRINP2, C11orf42, C15orf40, C1R, C5AR2, C6, CACNA1G, CADPS, CALCB, CAMK2N1, CAVIN3, CCL2, CCL3, CCN1, CCN2, CD109, CD177, CD302, CD46, CD55, CD70, CDAN1, CDC27, CDC40, CDH7, CDK13, CEACAM3, CECR2, CELF3, CEP290, CES1, CHM, CIMAP2, CLASRP, CLDN11, CLDN5, CLIP3, CLTB, CNOT4, COL3A1, COL5A2, COPE, COQ9, CORO2B, CPA4, CR2, CRB3, CRCT1, CRH, CRYBA2, CST2, CTAG1A, CXCL8, CYP26B1, CYP2B6, CYP3A7, DCBLD2, DCX, DDR2, DHH, DLG2, DLX3, DNHD1, DOK5, DRAM1, DST, DUS3L, DYNLT3, DZANK1, EAF2, EBI3, EEF1AKMT3, EFEMP1, ELAVL3, ELAVL4, ELL2, ELMO1, ELMOD1, ENDOD1, EPS8, ERCC2, ERICH5, ESRP1, ETV4, EVA1A, EWSR1, EXOC3L1, EXOC5, EXOSC6, FAIM2, FAM43A, FAM53B, FAP, FAT4, FBXL14, FGR, FLG, FOXH1, FRRS1L, GALC, GALNT14, GAP43, GGN, GGT5, GLIPR1, GMDS, GNG8, GNL3L, GON4L, GPR162, GPR85, GPRC5C, GPRIN2, GPSM3, GREM2, GRIA3, GRIN1, GRIN2C, GZMH, HAAO, HAPLN4, HBD, HEPH, HID1, HLA-DMA, HOXC5, HRH3, HTR1B, ICA1L, IFT70A, IGFBP6, IL17A, IL1B, IL37, ING5, INHBA, INPP5B, ITFG2, ITGA2, ITGA3, ITGB3, ITGBL1, IVL, IZUMO4, JMJD1C, KALRN, KCNJ10, KCNJ9, KCNK5, KDM5D, KIAA0319, KIAA0513, KIDINS220, KIF13A, KIF17, KIRREL2, KIRREL3, KITLG, KLF14, KLHDC9, KLHL29, KLK10, KLK6, KLK7, KMT5A, KRT32, KRTAP6-3, KRTAP8-1, KSR2, LACC1, LAMA1, LAYN, LDLR, LHFPL6, LIF, LIMK2, LIPA, LMO7, LMOD1, LRATD1, LRRC38, LTB4R, MAFA, MAGEA10, MAN1A2, MAP3K12, MAP3K13, MAPK8IP1, MAPKBP1, MARCO, MCRIP2, MDGA1, MIOX, MKS1, MOB1A, MOXD1, MPPED2, MPV17L, MST1R, MT-CO1, MT1B, MT1E, MT1G, MT1H, MT1X, MT2A, MTMR4, MTMR8, MTSS1, MXRA5, MXRA8, MYBPC2, MYO15B, MYOF, MYOG, NAA30, NABP1, NAPEPLD, NAPSA, NAV1, NAV2, NDN, NEFL, NIBAN1, NMNAT1, NOL10, NOS1, NPHP3, NPR3, NREP, NRIP2, NRXN3, NT5E, NUDT16, NUDT19, NXF3, OGDHL, OR4A15, OR6K2, ORMDL2, OSBP2, OSGIN1, OTOR, OTOS, PAGE5, PAPPA, PAPPA2, PARP10, PARP14, PAX5, PAX7, PCDH9, PCDHB12, PCDHB2, PCED1B, PCGF5, PCOLCE2, PCSK5, PDE4D, PDGFC, PDZD8, PHF20, PHYHIPL, PIK3R3, PLA2G5, PLAT, PLAU, PLCH2, PLD5, PLEKHA6, PLEKHG5, PLEKHM1, PLK2, PLPP4, PLXNA2, POLL, POLR1A, PPIC, PPM1A, PPP1R12B, PRKAG2, PRKAR2A, PRKN, PRUNE2, PTCH2, PTGER2, PTPRE, PTPRN2, PYGB, PYY, QRSL1, RAB3B, RAB9B, RAP1GAP2, RASD2, RBP7, REG3G, REPS2, RERG, RET, RGS12, RGS13, RGS2, RGS5, RGS7, RIPPLY2, RPH3A, S1PR2, S1PR3, SAMD11, SAMD14, SAMD9, SAMD9L, SCARB1, SCARF1, SCG5, SCN3B, SCRT1, SDC1, SEMA3B, SERPINE1, SFTPA1, SH2D5, SH3BGR, SH3BP2, SIRPA, SLC25A23, SLC27A1, SLC29A3, SLC2A6, SLC35A2, SLC35F3, SLC38A3, SLC67A2, SLC7A10, SLC7A14, SLIT2, SNURF, SOHLH1, SORCS2, SPANXA1, SPATA18, SPDYE1, SPMIP6, SPSB3, SRPX2, SSH1, SSTR2, STAC, STMN2, SULT1A3, SYN2, TANC1, TAPBP, TBC1D3, TCIM, TCL1B, TCTA, TEX261, TGFBI, TGM2, THBD, THBS1, TLL2, TM6SF2, TMEM130, TMEM135, TMEM179, TMEM200A, TNS1, TPM1, TPRN, TRABD, TREX1, TRIM25, TRIM7, UGGT1, UNC5C, VASH1, VPS53, VSIR, VTI1A, WASL, WBP1L, WDR90, WDTC1, WFDC2, WNT5A, WSB2, XAF1, XKR6, XPR1, XYLT1, ZBTB10, ZBTB18, ZBTB37, ZC3H10, ZDHHC1, ZFHX4, ZIC4, ZMYM6, ZNF135, ZNF174, ZNF177, ZNF226, ZNF264, ZNF407, ZNF418, ZNF563, ZNF585A, ZNF652

Column: pone.0091742.s008.xlsx-Sheet1-Genes_up-regulated_at_least_2-fold_in_SK-N-SH_cells
Genes (176): ACSM1, ACVRL1, ADH1A, AMOT, ANKRD35, ANKS4B, APOD, ARHGAP30, ARHGAP8, ATP11A, ATP11B, B3GNT7, BCL11A, BOC, BSPRY, CAVIN2, CCDC138, CCL1, CD1E, CD34, CFAP74, CH25H, CIART, CILP, CLEC4D, CLEC7A, CNOT4, COL5A3, CRB2, CRP, CYBA, CYP2E1, CYTH4, DAO, DEPP1, DLK1, DNAH11, DNAH9, DOK2, ECM2, EGFL6, ELMO2, ENTPD3, EPSTI1, ERAP2, EVA1C, F2RL1, FABP3, FAM110C, FASLG, FETUB, FGFBP1, FGFR2, FHL5, FMR1NB, FOXG1, FOXR1, FRMPD2, FRRS1, GASK1A, GCNT3, GIMAP8, GJA1, GJA3, GJB2, GPR174, GPR26, GPR34, GRAP, HACD4, HECW2, HEPACAM, HJV, HMGB4, HOXA2, HPGD, HPSE, HS6ST2, HSPB8, IKZF3, IL1RAP, IL22RA1, IL26, KIF12, KIR2DS2, KLB, KLHL4, KLHL6, KRT80, LAMA1, LAT2, LMX1B, LPCAT1, LRAT, LRP11, LRRC4C, LY9, LYSMD4, MAEL, MAGEA11, MAN1C1, MCTP2, MELTF, MEOX2, MFAP5, MUC17, MUC20, MYC, MYO15A, MYO7B, NAP1L2, NAV3, NECAB1, NKX6-1, NME8, NRP2, NTSR2, OR10A2, OR12D2, PCSK6, PEX5L, PGK2, PLG, PNOC, POF1B, PPP1R36, PPP4R4, PRLR, PRRG2, PRRX1, PSG11, PTPN22, RADX, RAMP3, RASA3, RBP5, RHBDL2, RHD, RIOK2, RYR2, SCNN1B, SCP2, SEMA3D, SIRPG, SIT1, SIX4, SLC17A2, SLC35G1, SLC46A3, SLFN12, SMIM12, SPATA31E1, SPMIP5, SSMEM1, STAB1, SYT6, TAF5L, TAS2R13, TBX1, TIPE2, TLR9, TMEM163, TMEM204, TMEM92, TSKS, TTYH2, TUBB1, USHBP1, VIPR1, VXN, WDR33, WNT3A, YEATS2, ZFPM2, ZNF366, ZP1

Column: pone.0091742.s008.xlsx-Sheet1-Unnamed_4
Genes (382): ABCA4, ABCB11, ABCC4, ABLIM3, ACP3, ACTL8, ACY3, ADCY9, ADGRE2, ADGRL3, ADORA3, AGXT, AIM2, ALDH1A2, ALPG, AMPH, ANGPTL1, ANKRD30A, ANO4, AOX1, APCDD1, APOA4, APOBEC3H, APOC4, APOF, APOL1, ARHGAP15, ARHGAP24, ARHGAP25, ARHGAP29, ARHGAP42, ARHGEF5, ARL8A, ARSL, ASCL5, ASPA, ATP10A, ATP10B, ATP2C2, ATP6V0D2, ATP6V1C1, BCL2L14, BHMT2, BMP7, BMX, BPIFB4, C1QB, C21orf91, C22orf23, CA8, CASP1, CATSPER1, CCDC170, CCDC54, CCDC69, CCDC83, CCDC88B, CCDC88C, CCR3, CCR9, CD22, CD28, CD300LF, CD40LG, CD46, CD48, CD69, CD80, CDCA7, CDH26, CDYL2, CELF2, CEMIP, CFHR1, CFHR3, CFLAR, CGN, CHL1, CHMP1B, CHRDL2, CIITA, CIMIP4, CKM, CLC, CLEC1A, CLIC6, CMKLR2, CNOT8, CNTN4, COL22A1, COQ10B, COQ2, COX7A1, CPNE6, CPNE8, CSF1R, CSF2, CSF3, CT45A1, CTCFL, CTNNA3, CTNND2, CTTNBP2, CUBN, CXCL13, CYLC2, CYP4B1, DCAF4L1, DCTN1, DEFB126, DHRS9, DLGAP2, DNAH14, DOCK3, DOCK8, DPYD, EDNRB, EFCC1, EHD2, EPCIP, EPHA3, ERRFI1, ERVW-1, ETNK2, EYA1, F13B, F2RL2, FABP7, FAM124B, FAM20A, FES, FGB, FGD3, FGFR1, FGL2, FLRT2, FLVCR2, FMNL1, FMO4, FYB2, FZD8, G6PC1, GABRA2, GABRB1, GALNT4, GALR1, GDF6, GH2, GJA10, GK, GPA33, GPC5, GPNMB, GPR61, GRAP2, GRB7, GRHL2, GRIN2A, GRM3, GSTA1, GSTA5, GYPA, GYPB, H2BC11, HFE, HHATL, HIP1, HLA-DQA1, HLA-DQB1, HORMAD1, HOXA9, HOXB3, HOXB7, HOXC13, HS3ST1, HS3ST3A1, HSD11B1, IFI6, IGF1, ITGA8, ITGAL, ITIH5, ITPR1, IYD, JPH1, KCNA1, KCNIP2, KCNK18, KCNS1, KCTD4, KLK12, KRT24, KRT26, KRT33B, KRT40, KRT76, KRT77, KRTAP1-1, LCA5L, LCT, LDLRAD1, LDLRAD4, LEMD1, LHFPL1, LHX5, LHX6, LIMD1, LIPG, LIX1, LRIG3, LRRK2, LRRTM3, MAB21L4, MALL, MARVELD2, MASP1, MATN2, METAP1, MICAL2, MILR1, MMP3, MMS22L, MPP7, MSR1, MT4, MTM1, MTUS1, MUC15, MUCL3, MYCL, MYL10, MYL2, MYPN, N4BP3, NCKAP1L, NCKAP5, NECTIN4, NEDD9, NETO1, NEXMIF, NEXN, NIBAN1, NLRC5, NLRP12, NLRP7, NOD2, NPTX1, NPY1R, OLIG1, OLR1, OMD, OPRK1, OR1L4, OSBPL11, OSR1, OSR2, PAH, PARVG, PCDH15, PCDHB13, PCSK1, PDE1A, PDE1C, PDE3A, PDILT, PECAM1, PLA1A, PLIN5, PLSCR4, PLXNC1, PLXND1, POU2F2, POU5F1, PPARGC1A, PPP2R1B, PRDM13, PROX2, PTCHD1, PTGDR2, PTGIS, PTGS2, PTPRZ1, QKI, RAB37, RAB43, RASAL1, RASIP1, RASSF5, RETREG3, RGS22, RHOJ, RNASE1, RNF128, RNF2, RNF207, RSBN1, SACK1B, SAGE1, SBSPON, SCGB1C1, SCIMP, SDK2, SECTM1, SEMA3A, SGCD, SH2D1A, SIAE, SLC17A3, SLC25A37, SLC6A15, SLC7A13, SLC7A7, SLC9A1, SOD2, SOX5, SPAG8, SPAM1, SPART, SPATA12, SPATA9, SPEF1, SRD5A2, SSTR1, SSX4, STON2, SUSD4, SYCP3, SYN3, SYNE3, TAL1, TAS2R8, TAT, TDRD12, TEK, TERB2, TEX28, TF, THSD4, TLCD4, TLR3, TM4SF19, TMEM106A, TMEM132B, TMEM140, TMEM144, TMPRSS3, TMPRSS9, TNFRSF19, TNK1, TNS4, TRAF3IP3, TRAT1, TRIM15, TRIM38, TRIM48, TRMT9B, TRPM1, TRPM2, TRPM3, TSHR, TSPY1, TSPY2, UBASH3A, UBE2I, UBE2U, UBQLNL, UNC5CL, USP43, VIPR2, XG, XKR4, ZBED2, ZBTB10, ZIC3, ZNF121, ZNF17, ZNF341, ZNF367, ZNF385D, ZNF750, ZYG11A, ZYG11B

Column: pone.0091742.s008.xlsx-Sheet1-Unnamed_5
Genes (144): ACP1, ADAMTSL1, ANKRD34B, ANXA10, AQP7, ARHGEF10, ARL15, ATF3, ATG9B, ATP6V1C2, ATP8B1, BNC2, BPNT2, CCDC7, CD47, CENPI, CLDN19, CPM, CSHL1, CSRP1, CXCL2, DCBLD1, DENND4A, DPEP1, DSG2, EDNRA, EMCN, ENOX1, EPB42, EPHA2, FAM111A, FARSB, FBXW10B, FGF21, FLNC, FOXP2, FOXP3, FRMD4B, FZD5, GALR2, GARNL3, GHR, GJB1, GLIS3, GOLT1A, GP5, GRAMD1C, GSTM5, H6PD, HDAC6, HNF1B, HOXA10, HOXA11, IFI44, IGSF1, IGSF10, IL1RAPL2, IL31RA, ISM1, ITGB5, ITLN2, JAG1, KIF13B, KLHL30, KLK7, KRT13, LCE3A, LDB2, LMBRD2, MIA2, NACC1, NMRK2, NODAL, NOG, NPR3, OLFML2A, OLFML2B, OR2F1, OR4K17, OR7D2, PARM1, PDE4DIP, PIK3CB, PIWIL4, PKN2, PLA2G10, POGLUT3, POTEB, PRAMEF8, PRDM1, PSTPIP2, PTPRG, PTPRJ, RBBP4, REST, RORC, RPSA, RSPO2, RXFP4, SAXO4, SCAMP4, SCN3A, SEC62, SERPINA2, SERPINA4, SERPINB8, SFTPD, SH3RF3, SLC12A1, SLC18B1, SLC22A7, SLC25A12, SLC37A3, SLC43A2, SLITRK4, SP7, SPATA3, SPRY3, STARD13, STAT3, SULT2B1, SYNJ2, SYTL3, TAS2R10, THSD7B, TMC4, TNFRSF10C, TNFRSF11A, TNFSF15, TPK1, TRIM10, TXNL4B, UGT2A3, UGT3A2, UHMK1, VSIG4, WNK2, WNT2B, XAGE5, ZBTB41, ZDHHC19, ZNF189, ZNF414, ZNF776

Column: pone.0091742.s007.xls-Sheet1-Unnamed_0; pone.0091742.s007.xls-Sheet1-Unnamed_24
Caption: no significant differences. For microarray t-test analysis results, please refer to Table S3 and **Table S4**  Gene expression microarray results for differentiated SK-N-SH cells with over-expression of MECP2_e2 compared to cells infected with eGFP (uncorrected t-test). (XLS)  Click here for additional data file
Genes (1548): A2ML1, AASDHPPT, ABAT, ABHD12, ABHD16B, ABHD17C, ABHD5, ABHD6, ABITRAM, ABRACL, ACADSB, ACAP2, ACHE, ACP1, ACSL1, ACSL3, ACSM1, ACVR1B, ACVRL1, ADAMTS1, ADAMTS5, ADAMTSL1, ADGRG1, ADH1A, ADIPOQ, ADK, ADPRM, ADRM1, AGAP4, AGTPBP1, AHCY, AHNAK, AIFM1, AK2, AKAP13, AKR1B1, AKR7L, ALCAM, ALG8, ALKBH7, ALKBH8, ALMS1, ALPK1, ALYREF, AMER1, AMER2, AMMECR1L, AMN1, AMOT, ANAPC13, ANK1, ANKEF1, ANKRD34B, ANKRD35, ANKRD36B, ANKS1A, ANKS4B, ANXA10, AP3S2, APBB1, APEX1, APOD, AQP7, ARFIP1, ARHGAP10, ARHGAP11A, ARHGAP23, ARHGAP30, ARHGAP8, ARHGDIG, ARHGEF10, ARHGEF10L, ARHGEF18, ARHGEF39, ARL15, ARL6IP1, ARMC10, ARPC2, ARPC5L, ARV1, ASB6, ASIC3, ASL, ASPH, ATCAY, ATF2, ATF3, ATG12, ATG13, ATG4B, ATG9B, ATP11A, ATP11B, ATP13A2, ATP2C1, ATP5MG, ATP5MK, ATP6V0E1, ATP6V1C2, ATP8B1, ATP9A, ATRN, ATXN10, AZI2, AZIN1, B3GALT4, B3GNT7, B4GALT4, BACH1, BAHCC1, BBLN, BBX, BCL10, BCL11A, BCLAF3, BDP1, BEX3, BIN2, BIRC2, BLCAP, BLMH, BLOC1S6, BNC2, BOC, BOD1, BOLA3, BPHL, BPNT2, BRI3BP, BRK1, BRSK2, BRWD3, BSCL2, BSG, BSPRY, BTN3A2, BTRC, BUB3, C15orf40, C1R, C20orf144, C6orf52, C6orf89, CABP5, CACYBP, CALM1, CALML4, CAMK1G, CAPN10, CAPNS2, CAPRIN2, CAPZA1, CARD19, CARS2, CASD1, CASP9, CAVIN2, CBLB, CBX1, CBX4, CC2D1B, CCBE1, CCDC120, CCDC127, CCDC138, CCDC43, CCDC51, CCDC6, CCDC7, CCDC88C, CCDC97, CCL1, CCN2, CCNB1IP1, CCNG2, CCNL2, CCT7, CD1E, CD34, CD40, CD47, CD79A, CD9, CDADC1, CDC14B, CDC27, CDC40, CDC42SE2, CDCA7, CDH22, CDK2, CDKN2A, CDKN2AIP, CDS2, CDYL, CEBPA, CEL, CENPI, CENPN, CEP162, CEP63, CERT1, CFAP20, CFAP74, CFL2, CH25H, CHAC1, CHCHD5, CHD1L, CHGB, CHMP4A, CHRNA4, CHSY1, CIART, CIB1, CILP, CKAP4, CLCN2, CLDN19, CLDN23, CLDN3, CLDN6, CLEC2D, CLEC4D, CLEC7A, CLGN, CLINT1, CLK1, CLMN, CLPX, CNBP, CNOT4, COA8, COBL, COG2, COG8, COL18A1, COL1A1, COL5A2, COL5A3, COL9A3, COMMD7, COMMD9, COPRS, COPS9, COPZ2, CORO2A, COX17, COX8A, CPM, CPNE6, CPT1A, CRACR2B, CRB2, CREBBP, CREBL2, CREM, CRLF3, CRP, CRYBA2, CRYM, CSDE1, CSHL1, CSNK1E, CSRP1, CTAGE4, CTDSPL2, CTIF, CTNNAL1, CTNND1, CUEDC2, CXADR, CXCL2, CXCL5, CXXC5, CYB561A3, CYBA, CYP1B1, CYP2E1, CYP4F2, CYTH4, DAD1, DAG1, DAO, DBT, DCAF8, DCBLD1, DCLK1, DDI2, DDOST, DDT, DDX21, DDX5, DDX54, DDX6, DEGS1, DEK, DENND10, DENND4A, DEPP1, DFFA, DGCR2, DGCR6L, DHDH, DHFR2, DHX29, DHX9, DIS3, DKK3, DLK1, DMAC2L, DNAAF5, DNAH11, DNAH9, DNAJA1, DNAJB4, DNAJC10, DNAJC24, DNAJC7, DNAJC8, DNM1L, DOCK7, DOK1, DOK2, DONSON, DOP1A, DPEP1, DPF2, DPY19L1, DPYSL5, DRC11, DRG1, DROSHA, DSG2, DSTN, DTNA, DTNBP1, DTX3, DUSP16, DYNC1I2, DYNLL2, DYRK4, E2F6, EAF2, EBNA1BP2, ECM2, EDNRA, EEF1A1, EEIG2, EFCAB14, EFHC1, EFNB2, EGFL6, EGLN1, EHD2, EIF3F, EIF4A1, EIF4A3, EIF4EBP2, ELK4, ELMO2, EMC1, EMC6, EMCN, EMID1, EML2, ENHO, ENOX1, ENTPD3, ENTPD5, ENTPD7, EPB42, EPHA2, EPSTI1, ERAP2, ERCC3, ERLIN1, ERLIN2, ERP29, ERVW-1, ETNPPL, ETS2, ETV4, EVA1C, EWSR1, EXO1, EXOC6, EXOC8, EXOSC4, F2RL1, FABP3, FADS6, FAF2, FAM110C, FAM111A, FAM131A, FAM133B, FAM20A, FAM217B, FAM241B, FAM76A, FANCC, FANCI, FARSB, FASLG, FBH1, FBXO27, FBXW10, FBXW10B, FERRY3, FETUB, FGD6, FGF21, FGF7, FGFBP1, FGFR2, FHL5, FKBP15, FLNC, FMN2, FMR1NB, FNDC11, FOS, FOXG1, FOXO3, FOXO4, FOXP2, FOXP3, FOXR1, FRMD4B, FRMPD2, FRRS1, FRYL, FTH1, FTHL17, FUBP3, FXR1, FZD5, G3BP1, GADD45A, GAL3ST3, GALNT14, GALR2, GANAB, GARNL3, GART, GASK1A, GCAT, GCLC, GCLM, GCNT3, GDF2, GET1, GGTA1, GHR, GID8, GIMAP8, GINM1, GINS2, GIPC1, GJA1, GJA3, GJB1, GJB2, GKAP1, GLIS3, GLS2, GLUL, GLYCTK, GNA11, GNAI1, GNAQ, GNG12, GNG5, GNPTAB, GOLGB1, GOLPH3, GOLT1A, GOT1, GP5, GPAT4, GPATCH4, GPC2, GPD2, GPHRA, GPI, GPN2, GPR119, GPR174, GPR176, GPR26, GPR34, GPRC5C, GRAMD1C, GRAP, GRID1, GRM7, GRM8, GRPEL2, GSDME, GSR, GSTCD, GSTM5, GSX1, GTF2H5, GTF2I, GTF2IRD2, GTPBP8, GUCA1B, GUCD1, GZMK, H1-0, H2AC11, H2AC6, H3-3A, H3C12, H3C15, H3C3, H4C16, H4C2, H4C8, H6PD, HACD3, HACD4, HADH, HBA1, HBA2, HCFC1R1, HDAC3, HDAC6, HDHD5, HDLBP, HEATR3, HEBP2, HECW2, HELZ2, HEPACAM, HGS, HGSNAT, HIGD1A, HINFP, HIP1R, HJV, HLA-C, HLA-DQB1, HLA-G, HLCS, HMGA1, HMGB4, HMGN2, HMHB1, HNF1B, HNRNPA2B1, HNRNPA3, HNRNPCL1, HNRNPDL, HNRNPF, HNRNPH1, HOMER3, HOXA10, HOXA11, HOXA2, HOXB3, HPDL, HPGD, HPS1, HPSE, HS2ST1, HS6ST2, HS6ST3, HSD17B1, HSP90AB1, HSPA1L, HSPB8, HSPE1, HTR1B, ICE2, ID2, IDH3G, IER2, IFI27L2, IFI44, IFT54, IGF1R, IGSF1, IGSF10, IKZF3, IL1RAP, IL1RAPL2, IL22RA1, IL26, IL31RA, ILKAP, IMPA1, INF2, ING1, ING5, INHBA, INPP5A, INSIG1, IP6K2, IQCF1, IREB2, IRF2BP2, ISM1, ITFG1, ITGA7, ITGB5, ITK, ITLN2, JADE2, JAG1, JARID2, JOSD2, JPT1, JRK, JTB, KAT2B, KAT6B, KATNIP, KCNG4, KCNH2, KCNK15, KCNMA1, KCNQ2, KCTD11, KCTD17, KDM1A, KDM2B, KDM5B, KIAA1143, KIAA1191, KIAA1586, KIF12, KIF13B, KIF14, KIF20B, KIF5A, KIFBP, KIR2DS2, KLB, KLF10, KLF2, KLF9, KLHDC8B, KLHL12, KLHL14, KLHL26, KLHL30, KLHL4, KLHL5, KLHL6, KLHL7, KLK7, KMT2A, KPNA1, KPNA4, KPNB1, KRT13, KRT80, KRT85, KRTAP2-4, LAMA1, LAMA4, LAMTOR1, LANCL1, LAPTM4B, LARS1, LAT2, LCA5L, LCE1A, LCE3A, LCOR, LDB2, LDHA, LETM1, LIAS, LIPG, LMAN2, LMBRD2, LMX1B, LNPEP, LPCAT1, LRAT, LRATD1, LRP11, LRRC14, LRRC4C, LRRC51, LRRFIP1, LRRN3, LSM1, LSM7, LTB4R2, LY6D, LY9, LYAR, LYRM2, LYRM4, LYSMD4, LZIC, M6PR, MAEA, MAEL, MAGEA11, MAGEA12, MAGEE1, MAML1, MAN1C1, MANBA, MAP1LC3B, MAP2K1, MAP2K5, MAP2K6, MAP3K14, MAP3K2, MAPDA, MAPKAP1, MAPKAPK3, MAPKBP1, MAPRE2, MARCKS, MARVELD3, MASTL, MAU2, MB21D2, MCCD1, MCM2, MCTP2, MDM4, MEAK7, MED10, MED25, MED29, MED8, MEF2D, MEIOB, MELTF, MEMO1, MEOX2, MEPCE, METAP1, METTL3, MFAP5, MIA2, MIEN1, MIER1, MIGA2, MINK1, MINPP1, MKRN1, MLLT11, MLXIPL, MMD, MMP15, MMP16, MPDU1, MPP2, MPRIP, MPV17, MPZL1, MRAP2, MRGPRF, MRM1, MROH6, MROH7, MRPL13, MRPL2, MRPL21, MRPL3, MRPL45, MRPL53, MRPL55, MRPS11, MRPS24, MRPS33, MRTFB, MRTO4, MSLN, MT1X, MTA3, MTBP, MTIF2, MTMR2, MTMR6, MTRES1, MTRFR, MTUS1, MUC17, MUC20, MUC6, MUL1, MVB12A, MYC, MYCBP2, MYO10, MYO15A, MYO5A, MYO7B, MYOD1, MYOF, MYOG, MYOZ2, MZT2B, NAA30, NAB2, NACC1, NAMPT, NAP1L2, NAPG, NASP, NAV1, NAV2, NAV3, NBPF1, NBPF14, NBPF3, NCAPH, NCBP2, NCR3, NDE1, NDOR1, NDUFA7, NDUFAF5, NDUFB9, NECAB1, NECTIN3, NEFM, NEK9, NFATC2IP, NFE2L2, NFE2L3, NFIB, NFKBIA, NFKBID, NFYB, NHSL3, NIN, NIPA1, NIPBL, NIPSNAP2, NKAP, NKX6-1, NMB, NME8, NMRK2, NOC2L, NODAL, NOG, NOLC1, NOMO1, NONO, NOP56, NOP58, NOPCHAP1, NPAT, NPBWR2, NPEPPS, NPHP3, NPM1, NPR3, NR0B1, NR2E3, NR4A3, NRP2, NSF, NSFL1C, NSMCE3, NT5C2, NTAQ1, NTSR2, NUCKS1, NUDC, NUDT3, NUP160, NXF3, OAS3, OAZ1, OCEL1, OGFOD1, OLFML2A, OLFML2B, ONECUT2, OPN3, OR10A2, OR12D2, OR2F1, OR4K17, OR7D2, ORC6, ORMDL2, OSTC, OTUD6A, OTX1, OXA1L, P4HB, PABPC1, PAFAH2, PALM2AKAP2, PANK2, PANX1, PAPSS2, PAQR8, PARD6A, PARM1, PARVG, PBX1, PCDH1, PCED1B, PCGF5, PCGF6, PCNA, PCNX2, PCSK6, PDCD4, PDCD5, PDCD6IP, PDE4DIP, PDIA2, PDIA6, PDK1, PDK4, PDLIM2, PDLIM5, PDXK, PEAR1, PEG10, PEX11B, PEX14, PEX19, PEX5L, PEX7, PFDN1, PFDN5, PFKFB2, PFN4, PGK2, PGRMC1, PHF13, PHF2, PHF8, PHKA1, PHLDA3, PHLDB1, PI4KA, PI4KB, PIAS1, PIAS2, PIGB, PIK3CB, PIK3IP1, PILRB, PIMREG, PIWIL4, PKD2, PKN2, PLA1A, PLA2G10, PLAG1, PLAT, PLCB3, PLCB4, PLCH2, PLEKHB2, PLEKHJ1, PLG, PLOD3, PLXNB2, PNMA6A, PNOC, PODNL1, PODXL, POF1B, POFUT2, POGK, POGLUT3, POLD4, POLE2, POLG, POLR1C, POLR2B, POLR2G, POLR2H, POLR3F, POMZP3, POTEB, POU2F1, PPARA, PPFIA1, PPIA, PPIH, PPM1A, PPM1B, PPP1R12B, PPP1R14B, PPP1R16A, PPP1R26, PPP1R36, PPP1R8, PPP2CA, PPP2R2A, PPP2R2B, PPP2R5C, PPP3CB, PPP4R4, PPP6C, PQBP1, PRAME, PRAMEF8, PRDM1, PRDM4, PRDX1, PRKAR1B, PRKCA, PRKRIP1, PRLR, PRPF38B, PRPS1, PRR16, PRR4, PRR5, PRRG2, PRRX1, PRRX2, PRSS27, PRXL2C, PSG11, PSIP1, PSMB7, PSMC3IP, PSMD12, PSMD8, PSME4, PSMG2, PSTPIP2, PTEN, PTGES2, PTGFRN, PTMA, PTP4A1, PTPN22, PTPRG, PTPRJ, PUM2, PURB, PUS1, QDPR, QRSL1, QSER1, QTMAN, QTRT2, R3HDM4, RAB11FIP4, RAB35, RAB3B, RAB42, RAC2, RADX, RAE1, RALBP1, RALGDS, RAMP3, RARA, RASA3, RASL10B, RASSF3, RBBP4, RBBP7, RBM25, RBM33, RBMX, RBP5, RCOR1, RDH11, REEP3, REEP5, REPIN1, REST, RETREG3, REXO4, RFTN1, RHBDL2, RHCG, RHD, RHEB, RHPN1, RIC1, RIC8A, RIF1, RIOK2, RIPK2, RNASEH2B, RNASET2, RNF182, RNPC3, ROCK1, ROM1, RORB, RORC, RPA4, RPF1, RPL10L, RPL11, RPL18, RPL21, RPL22, RPL23A, RPL24, RPL27A, RPL37, RPN2, RPRD1A, RPRD1B, RPS10, RPS13, RPS17, RPS20, RPS25, RPS27L, RPS3, RPS3A, RPS6KA3, RPS6KA5, RPSA, RPUSD1, RPUSD3, RRM1, RSL1D1, RSPO2, RTCA, RUFY1, RUFY2, RUVBL1, RWDD1, RWDD2B, RXFP4, RYR2, SACK1D, SAR1B, SART3, SAV1, SAXO4, SCAMP4, SCN3A, SCN4B, SCNN1B, SCP2, SDHAF4, SDSL, SEC16A, SEC23B, SEC62, SEC63, SECTM1, SEMA3D, SEMA4B, SEMA4F, SEPTIN7, SERBP1, SERINC3, SERPINA2, SERPINA3, SERPINA4, SERPINB8, SET, SF3B1, SFRP1, SFTPD, SGPL1, SH3PXD2A, SH3RF1, SH3RF3, SHPK, SINHCAF, SIPA1L2, SIRPG, SIT1, SIVA1, SIX2, SIX4, SKIC8, SLBP, SLC12A1, SLC12A9, SLC15A4, SLC16A14, SLC17A2, SLC18B1, SLC22A7, SLC25A12, SLC25A20, SLC25A24, SLC25A36, SLC26A1, SLC29A1, SLC29A3, SLC30A5, SLC33A1, SLC35A2, SLC35A5, SLC35E3, SLC35G1, SLC35H1, SLC36A4, SLC37A3, SLC3A2, SLC43A1, SLC43A2, SLC46A3, SLC5A3, SLC66A1, SLCO3A1, SLFN12, SLITRK4, SMAD9, SMAP1, SMARCA1, SMARCC1, SMARCC2, SMCR8, SMIM12, SMN1, SMNDC1, SMYD4, SNAI1, SNCB, SNRNP27, SNRPB, SNRPF, SNRPN, SNTA1, SNU13, SNX10, SNX13, SNX21, SNX9, SOD1, SON, SORBS2, SORCS2, SOX4, SP100, SP7, SPACA9, SPAG1, SPATA3, SPATA31E1, SPATA31G1, SPMIP5, SPOCK2, SPRY1, SPRY3, SPRYD3, SRBD1, SRCIN1, SRD5A1, SRD5A3, SREK1, SRF, SRP19, SRPRA, SRRM2, SRSF8, SSC4D, SSMEM1, ST13, STAB1, STARD13, STARD4, STAT3, STAU1, STAU2, STC1, STEEP1, STK10, STK32C, STK40, STMN1, STT3B, STX16, STX4, STXBP3, SULT2B1, SUMO2, SUPT16H, SUPT4H1, SUPT6H, SYN1, SYNGR2, SYNJ2, SYT15, SYT6, SYTL3, TAB2, TAC4, TAF1L, TAF3, TAF5L, TAF9B, TALDO1, TANGO2, TARBP1, TARDBP, TAS2R10, TAS2R13, TAS2R7, TBC1D19, TBX1, TCAIM, TCEA3, TCEAL3, TCP1, TCTN1, TFG, TFPT, THEM5, THOC3, THSD7B, THTPA, THYN1, TIAL1, TICAM1, TIGD6, TIMM10B, TIMM29, TIMM9, TIMMDC1, TIMP3, TIPE2, TK1, TLK1, TLR9, TLX2, TMBIM6, TMC4, TMCO1, TMCO4, TMEM106C, TMEM107, TMEM115, TMEM128, TMEM135, TMEM163, TMEM165, TMEM167A, TMEM183A, TMEM190, TMEM204, TMEM242, TMEM263, TMEM38A, TMEM40, TMEM44, TMEM59L, TMEM70, TMEM86A, TMEM86B, TMEM87A, TMEM9, TMEM92, TMPRSS9, TMT1A, TMX4, TNFRSF10B, TNFRSF10C, TNFRSF11A, TNFSF15, TNNT3, TNPO1, TNPO2, TNS1, TOMM7, TOR3A, TP53RK, TPCN1, TPK1, TPM1, TPM2, TPM3, TPR, TPX2, TRAF7, TRAK2, TRAP1, TRAPPC14, TRAPPC2B, TRAPPC6A, TREX1, TRIB1, TRIM10, TRIM26, TRIO, TRMT1L, TRPC4AP, TSEN2, TSG101, TSKS, TSN, TSNARE1, TSPAN3, TTC17, TTC39B, TTLL1, TTLL11, TTYH2, TUBB1, TUBB2A, TWSG1, TXLNG, TXNDC5, TXNIP, TXNL4B, UBE2E3, UBE2N, UBE2O, UBE3A, UBE4B, UBR5, UBR7, UFM1, UGGT1, UGT2A3, UGT3A2, UHMK1, ULK2, UNC13D, UPF3A, UQCR10, UQCRB, UQCRH, URGCP, USE1, USHBP1, USP14, USP21, USP9X, UTF1, UTP20, VCAN, VDAC1, VDAC3, VEGFA, VEGFB, VGLL3, VGLL4, VIPR1, VMAC, VPS13A, VPS26B, VPS35, VPS37C, VPS4A, VSIG4, VXN, WASF1, WASHC2C, WDR33, WDR5B, WDR90, WNK2, WNT10A, WNT10B, WNT2B, WNT3, WNT3A, WNT6, WRAP73, WSB1, XAGE5, XPC, XPOT, XRCC5, XYLT2, YEATS2, YIPF2, YIPF6, YTHDC2, YTHDF1, YWHAG, YWHAQ, YY1AP1, ZACN, ZBTB10, ZBTB26, ZBTB38, ZBTB41, ZC3H11A, ZC3H18, ZC3H6, ZC3HAV1, ZDHHC11, ZDHHC19, ZDHHC21, ZFAND5, ZFP90, ZFP91, ZFPM2, ZFYVE9, ZNF100, ZNF106, ZNF107, ZNF141, ZNF160, ZNF17, ZNF189, ZNF219, ZNF22, ZNF223, ZNF233, ZNF254, ZNF273, ZNF275, ZNF277, ZNF318, ZNF366, ZNF395, ZNF414, ZNF43, ZNF431, ZNF479, ZNF48, ZNF490, ZNF493, ZNF532, ZNF547, ZNF600, ZNF625, ZNF641, ZNF644, ZNF646, ZNF66, ZNF675, ZNF678, ZNF681, ZNF689, ZNF708, ZNF709, ZNF710, ZNF738, ZNF75D, ZNF761, ZNF776, ZNF792, ZNF813, ZP1, ZP3, ZRANB3, ZYX
